Paper: PMC9968173
Gene lists read by software from the paper's tables and supplementary files (Rummagene). Names were converted to human gene symbols, whatever the organism studied; row order is not kept.

Column: jcm-12-01449.nxml--mRNA
Caption: process through cis-regulation of mRNAs, which were differentially expressed. The results are shown in **Table 3**  Top 10 pairs of differential lncRNA-mRNA identified in OASLX1ABTKSYNPO2NBR1REV3LCSNK1A1ZFP62CRIP2FKBP15DDIT3
Genes (10): FKBP15 CRIP2 BTK DDIT3 NBR1 REV3L SYNPO2 SLX1A ZFP62 CSNK1A1
